Gene lists read by software from the paper's tables and supplementary files (Rummagene). Names were converted to human gene symbols, whatever the organism studied; row order is not kept.

Genes (9): MBP, GFAP, PECAM1, P2RY12, CD68, ACTA2, RAB5A, MAP2, LAMP1
Column: jci-135-195137-s254.pdf-0-MARKER

Paper: PMC12404737
